Gene lists read by software from the paper's tables and supplementary files (Rummagene). Names were converted to human gene symbols, whatever the organism studied; row order is not kept.

Genes (2331): NOP58, FUNDC2, RPL30, ERH, FAT1, PHIP, APOL1, TRAF3IP3, UBC, DYNC1H1, ATP1B3, OGFOD1, GPS1, SPIDR, POM121, RNGTT, ELOVL6, LARS1, HNRNPUL2, GPR34, SREK1IP1, KPNA3, POLR2B, CLASRP, FIS1, RPS13, MAX, TBCB, CASP4, PIM1, ATP11C, FLAD1, NEDD8, CEP83, TRAPPC4, EIF4H, CDC14A, XRN1, UHRF2, DCTN4, TARS1, PPP1R15B, KIF2A, PHC3, DDX24, MRFAP1L1, DST, SLC25A3, MSH6, SPG11, RBPJ, ITGB2, PRDX6, INTS10, DELE1, MLLT11, SMS, MTR, PARP8, RSL1D1, IFITM3, MAF1, TARBP1, NDUFA5, PPP2CA, CAP1, OTUD7B, NUDC, UBE2E3, INIP, MAEA, SDCBP, DGUOK, DTD1, DBNL, TOMM7, RPS18, KIF5B, TCERG1, TSC22D4, NAE1, DCPS, WASHC2C, CXCL1, HSD17B10, DUSP12, BCL3, HS2ST1, TMOD3, ACTR1A, CHTOP, SUMO1, EIF1AY, TXNIP, KMT2B, ABCF1, TM4SF1, SAE1, RBM8A, SPARCL1, PTPRE, TRIM24, TUBA1A, TRMT1L, KRT6A, SMC4, PSMB2, TIMM17A, NUBP2, RBM6, CTSC, GPR18, BHLHE40, PTPN11, CRCP, ATF7IP, POU2F2, ZNF292, XCL1, BTG2, APOL2, ATP5MJ, GMFG, MRPL57, MALT1, RSRC2, STIM2, ABRACL, THEMIS, PRRC2B, LRRC58, ATP6V1C1, VPS26A, GUSB, GIMAP4, ACTR6, SBDS, AHI1, S100A11, FKBP1A, REEP3, PHTF2, LSM4, USP15, ARPC4, CASP7, TSEN15, MGME1, TP53BP2, YWHAQ, AFAP1L2, RNF167, HIGD1A, WDR48, ARHGDIA, ZFR, NCAPG2, SART3, NME1, NUCLEOLIN, TMED10, EWSR1, NDUFA3, TXNDC16, DCAF1, PARVG, LNPEP, RABGAP1, SRP14, CLINT1, PAM, DOCK10, RNF138, PUM3, PI4KA, DNAJA1, ALAD, SLC4A7, FBXW2, NHERF1, FER, PUM2, IL7R, TAX1BP1, ATP2A2, CPNE3, HNRNPR, SC5D, MRPL44, DR1, EHBP1L1, DBI, ODF2L, HSPE1, MR1, CCL11, HCLS1, PDIA3, ELP2, KCNAB2, ZFP36L1, KCTD6, CMTM6, TMEM165, RICTOR, ATP5PF, RPL35A, ELAVL1, HNRNPK, ATP1A1, PTPN22, TRIM13, CCDC7, PSMF1, TRAFD1, COIL, EMB, OPTN, EFL1, TNFRSF1A, ALDH18A1, RASA2, CTLA4, PCNX1, AKNA, OTUD1, SRP68, CBLB, HMGN3, TPM4, CTSB, TNFRSF25, FKBP15, CSRP1, STRN, ACP1, MRPS5, CUL3, HIGD2A, CDC73, SAP30BP, MTHFD1, CDC25B, BTG1, SAMD9, CORO1A, S100A2, XAF1, RNF168, KLF13, PLEKHA2, ASNSD1, IRF2, APRT, MRFAP1, CCAR1, SEC11A, GLYCTK, COX7A2L, MGA, BCAP31, GOLIM4, OSTM1, NDUFS1, NAP1L4, SNAP29, PELO, TOPBP1, PLAAT4, IFI6, BAZ1A, GBF1, CDK12, PTTG1, RTN4, FBXO22, KDM2A, DUT, MBTPS1, ITM2A, DNAJC8, DNAJC3, ATXN7L3B, RGS2, ATP6V0B, SLC5A3, TNIP1, NFU1, ZC3H13, NEDD9, KPNB1, STYXL1, CTCF, HERC2, KIF3A, ATP5MC2, THUMPD1, SLA, PSME1, TOX4, SFN, SNRPB2, STAT4, EIF6, GABARAPL2, SMAD2, CEBPD, GZMA, NEMF, RPL18A, CCDC186, UFC1, JRKL, NANS, SURF4, MLLT3, G6PD, DHX15, SUPT20H, PRPF39, GAPDH, PTPN6, ASH2L, NBPF11, RHOB, ZFAND3, CPNE1, MANF, COMMD8, RBMS1, UBLCP1, SYTL3, GBP3, RPS11, PAPOLG, ANXA1, NMT2, TTC3, ARRDC3, SGCB, APH1A, CISD2, NRDC, DYNLT1, GADD45A, CNOT1, POLR2L, MCM2, TSPAN5, TMED4, EMC1, MYL12A, ARHGEF6, OAS3, FBXO38, EEF1AKMT1, DAZAP2, DAXX, MAPK13, HECTD1, CIB1, SNAPIN, VCPIP1, OTUD4, KIDINS220, SBNO2, CNOT9, SETDB1, PAFAH1B1, HAUS1, ATP5ME, DYNLL1, PCNA, UBA6, RPA3, SSH1, BRD2, CPA3, SUSD1, CHD1L, CDC5L, ATOSA, ANKRA2, TAF15, CLDND1, ESYT1, ARID4A, SNX20, HDGF, RAB8A, DYNLRB1, DCAF13, GTPBP4, UBE2Z, CCL18, GLG1, INTS6L, NSD1, SS18, GATA3, CYSLTR1, RPS14, ZNF480, SEPTIN9, LGALS8, SPAST, MICB, VEZF1, PFKFB3, KIR2DL4, SEC31A, IFI44L, CYTIP, NRDE2, S100A9, GLS, RAD23B, KHDC4, MCTP2, HSPA6, ATP8B2, MTG2, MACROH2A1, NBDY, TRAPPC2B, GEM, PPHLN1, ZNF45, CRYBG1, MICU1, CD74, CREB1, MAP2K1, KCNAB3, TRAPPC8, RER1, CBR1, GOLGA2, TOMM70, CHD4, MAP4, IPO9, SMAP2, PRKAR1A, CENPC, ROCK2, PHEX, NABP1, MCCC2, GPR107, MT-ND5, FOCAD, EXOSC8, MYO5A, BST2, RPL23, RPUSD3, TRAPPC2L, ANKRD12, CTPS1, INPP5B, SFT2D2, GADD45GIP1, AGPS, RPL6, MARK2, TSC22D3, HNRNPH1, FAM111A, PTPN2, RALB, ZNF267, CHORDC1, RPS6KA3, MTA2, MTMR6, ZFP36L2, RRBP1, PODN, COX5B, USP47, LGALS3, TLN1, RAB2A, CAPNS1, SNRPD1, LARP1, KLC1, CTSL, MKLN1, MAFF, MT-ND1, RNF7, FBXL5, UBE2N, ABCA2, HIF1A, IFIT2, LMNA, LGALS1, RSU1, FNBP4, ITGAL, RBM42, PDE4D, AKAP13, IL16, TBC1D1, TMEM248, ISG15, JTB, REST, TMEM131, FTH1, KLRD1, TMEM18, HSPD1, SWSAP1, GATAD2A, CD38, NFKB2, RC3H1, MRPL20, PSTPIP1, SYNRG, PDS5A, RPS15, PRPF8, EEF1D, SLFN5, PIM2, EIF3D, VDAC2, FKBP3, ZMYND8, ACTG1, EIF4B, CCNI, NXF1, CKLF, RPS10, UBE2R2, MDM4, PREPL, SAMD8, SNX19, NRP1, SCO1, CITED2, COPB1, IDI1, TNFSF10, RAB1B, KGD4, SS18L2, BBLN, FASTKD5, AP5B1, AHNAK, NBN, LMAN1, MEF2A, LIPA, SECISBP2L, RPS19BP1, RAB7A, ACADM, RASGRP1, ADAM10, NDUFB2, WNK1, IER2, PWWP2A, PSMB9, PARP9, RPL34, PARP4, AP1S2, SMIM26, EIF5A, PSMB4, PPP1CC, ITPRID2, HLA-B, PGM2L1, PPP4C, CWF19L2, MYH9, SBNO1, ZPR1, HEXIM1, RGCC, SELENOF, TAGLN2, KIAA1191, MAPK6, LEO1, GYG1, KAT2B, HNRNPF, ATAD2B, PIP4K2A, SHMT2, TRAM1, IVD, KIT, GALNT11, TMEM167B, CHMP5, CHMP4B, RPF2, SEC61A1, IFIT5, TMEM230, SNRPG, IL2RB, LPCAT4, ZNF791, ITGB1, GOLGA8A, SEC62, CNN2, NUDT5, CD99L2, IWS1, OAZ1, GCC1, NCOA2, SETD5, TMC8, LAPTM5, PHF3, TGFBI, COMT, CSNK2B, SYNJ2BP, KRT14, PPFIA1, MTM1, TUBGCP2, WDFY1, PPIG, PSENEN, RESF1, PSMA3, SMG6, RGS10, EIF4A2, VCF1, PTPRA, SH3BP1, HLA-C, TRIP12, KLF9, TRIM56, ABL1, GNAS, SYNE2, DOP1A, S100A7, LCP2, CDC42SE1, EVI2B, DCAF11, RALGAPB, CXCL13, EVL, CNDP2, ADGRG3, ZNF430, MT-ND2, GBP4, UBE2D3, CD96, PPP1R18, SELENOW, RPS8, PWP1, HLA-DRB1, PDCD11, UBE4A, TRIM38, OARD1, ESF1, RHOT1, SLC9D1, COX7C, HINT1, ADAR, SNRPD2, CD3E, RBM22, KDM7A, DCAF5, CNOT6L, PPP1R15A, COMMD6, SUB1, BIN2, RPS23, SMC5, ATP5MF, SFPQ, MYO1E, LTA4H, TMEM200A, CD9, RPL24, HLA-A, CENPF, EIF4G1, KRT86, CCT4, ACTN4, ANGPT2, NUDT22, RSL24D1, HERC5, MRC1, LRRC75A, CRBN, UBE2W, PPP1R12A, H1-0, CD52, TSLIG3B, TIPARP, RBX1, ASCC3, GOLGA8B, RASGEF1B, COPS7B, NAMPT, MATK, DEGS1, DPT, HSPH1, RPS5, PHKA2, TPR, MED12, SATB1, MRPS21, FBXO34, CNTRL, NIFK, LAG3, SRSF11, RBM23, TMBIM6, FCHO1, PABPC4, RPL28, RIOK3, SSB, AMD1, PLCG1, TMEM123, ZFAND1, JOSD2, SMC2, KIF21A, DCK, CKAP5, APOL3, CBFB, ZMYND11, MT-CYB, YWHAH, ZNF808, DHX36, RNF216, TNF, TOMM20, UCHL5, SUMO2, EVI2A, KMT5B, DHTKD1, PECAM1, KRT10, TRMT10B, ANXA6, FAM133B, FAM91A1, NARS1, FOSL2, SUPT4H1, ADAM19, EID2, C14orf119, LCP1, HPF1, KNTC1, SARAF, DSP, ICE1, MAP1LC3B, UTRN, COMMD4, UHMK1, PUF60, H2AZ2, RALY, SH3KBP1, NUB1, BLTP1, DNAJC4, RAB18, DAD1, CXCR6, RNF38, ATF4, VPS39, PRRC2A, GDI1, RAB8B, LCK, GNG12, HDHD2, VAMP8, TPP2, SMARCC2, DUSP1, NASP, POLK, CGAS, ZNF106, HNRNPLL, ARK2N, PPM1M, CMC1, CBX6, SPECC1, CERK, RPL18, GSE1, RBIS, GADD45B, HK1, PPP5C, CALM3, DNAJB4, UBA52, MTRFR, LAMP1, LYPLA1, BAX, HMGN2, RAB22A, HERPUD2, SPTY2D1, PTK2B, CSDE1, TAF10, GGCT, CSNK1G1, CENPL, SLC30A7, RAD23A, ANKRD11, TMEM59, CERS2, COL6A3, EMP1, GTF2F2, NDUFB11, CSTA, RPL19, CARD8, BZW1, CDV3, TRAPPC1, SAFB, INO80E, SOCS4, TMX3, PARP1, ATP6AP2, MRPS7, TNRC6A, HP1BP3, XIAP, PSMC5, LDHB, CCL3, WDR82, RIGI, TMA7, SYTL2, KLF6, ITGA4, SSR2, NR4A2, CAPG, NOL8, PPM1K, TBC1D2B, UTP6, PPM1B, BRCC3, UQCRH, SPTLC1, PDP2, CDC42SE2, CFDP1, PPIP5K2, PAF1, RAB11FIP1, PNRC1, CABIN1, COX8A, DFFA, EFR3A, MAK16, PIK3CD, CD2, BCL10, CLNS1A, SMC3, CCNL1, PTP4A1, RAB14, CREM, EXOSC4, PIN4, ANGEL2, BCL2L11, PIK3R1, KDELR2, SAMHD1, KTN1, CALU, DENND2D, TIPRL, VPS26C, SF3B5, METTL17, SRSF2, FLII, GOLGA7, FYB1, XCL2, HIVEP1, CD82, SMG7, H4C3, VCP, IFIT1, AGK, NDUFA6, H3-3B, EID1, BCCIP, EED, FIBP, ANXA3, CCR1, GTF3A, GPI, YTHDF1, VAPA, RAD21, TENT4B, AIMP1, JMJD6, CALM1, IFIH1, PTPN7, PHF10, STMN1, DNAJC9, GNA13, RFTN1, AFF1, HMGCS1, DERL1, LYAR, PSME2, ZNF714, CLIC3, C10orf88, DAG1, SQOR, AGFG1, RNF166, LAYN, ALG10B, CD53, PSMC1, APEH, RHOH, NUDCD3, TASL, MYSM1, TRPT1, EFTUD2, CDKN1B, RHOA, GPATCH8, ABI3, TBK1, EEF1B2, RAP1B, CEP104, RABIF, STRBP, HNRNPDL, PPIA, UBE2H, GAB3, MRPL16, SNF8, RGS1, EEF2, CNPY2, MARCKS, GALNT6, SLA2, IKZF3, DNAJC21, ZNF260, YTHDC2, CGGBP1, EDF1, PLD3, KRT13, OAS2, CHCHD2, SYAP1, MCM7, RAP2B, MGAT1, METAP2, RB1, OST4, MDH2, MTERF3, MCM4, H2BC21, RAP2A, ZNF652, PREX1, POSTN, GLUD1, STOM, ZDHHC6, SFXN1, CCNL2, ZC3H18, GPBP1, POLR2F, LEPROTL1, CD300A, KIAA2013, COX6C, LITAF, MAF, GTF3C6, PHLDA1, DCUN1D4, PLIN2, AP2A1, PHF11, UGGT1, ARF6, IL1B, EIF2AK2, COX5A, SRP9, TMEM167A, NCKAP1L, EXOC5, PGRMC2, MRPL13, ATP5MC3, RPS21, RPS19, UFL1, PCM1, OSBPL8, USPL1, APEX1, LUC7L2, ERLEC1, TXLNA, SKI, FNDC3B, RASSF5, UBB, FOS, DIS3L, RCSD1, RPL32, KHDRBS1, SZRD1, TP53BP1, EEA1, RPS27L, STAU1, CHRAC1, NLRC3, WTAP, ANAPC11, PA2G4, MAPKAP1, ETHE1, HDAC2, DROSHA, CIAO2B, NIN, WAS, DGKZ, PIK3IP1, YWHAZ, OAS1, NUP62, TMEM160, BZW2, WDR33, TAGAP, C5orf24, POLR2G, CD8A, B2M, AKAP11, PTMA, TMEM234, YIPF6, BPTF, UXT, YME1L1, WASF2, PSMB3, DUSP11, SLFN12, RMDN1, SRI, ZNF800, TAP1, ITGA1, DPP7, S100A4, CCDC12, TAOK1, DGKA, HNRNPL, SVBP, POLR2J, PIK3AP1, NDUFV1, ATF2, GNL3, KMT2E, TMEM14B, RBM7, TRIM14, LARP7, AIDA, VMP1, ST13, MICOS10, ZBTB1, METTL18, CCL4, B3GNT2, SMARCD2, RTRAF, MINDY2, MMADHC, TGS1, GNG11, BABAM1, TEX261, TCF7, CMIP, MAP3K2, HNRNPA1, RBM5, CDYL2, TTC1, ARLN, SET, SAT1, RPL8, ELOB, STK17A, UIMC1, ITSN2, ISOC1, CREG1, CCND2, SNX9, UBR3, ZNF664, CCNG1, EIF4A3, NDUFS6, SPTLC2, ROCK1, DNAJB14, KCTD20, VASP, JADE1, ARHGAP18, RPL9, CHD2, RECQL, CBX5, NFAT5, ITM2B, WARS1, HSP90AB1, GIMAP7, G3BP2, FBXO6, AGTRAP, BAZ2A, CARD11, TMEM87B, ERAP2, PDCD6IP, MBP, SH3BGRL, TC2N, GALNT1, IL27RA, ZFTRAF1, ZNF638, MT1X, CYB5B, CD63, RNF19A, KIF3B, SF3A1, CPSF2, WDR76, ASXL2, SRSF3, SPN, IDS, CCDC69, STK39, CRKL, INTS13, ARL14EP, GLIPR2, CEP295, MORC3, ATG5, WDR20, ATRX, SPEN, SAMD9L, TOP1, DYNC1I2, ME2, ELF2, RNF113A, ERAP1, MYO9A, FAR1, CMSS1, SPTSSA, SUPT7L, SMCHD1, CCDC14, YY1AP1, SPIN4, RSBN1, SLAIN1, EIF2S2, MRPL19, EIF3J, IFI35, ANXA4, PPIB, OASL, SEC22B, ACOT7, DDX50, RPS28, CASP3, KLHL28, SNX1, ALOX5AP, SRP72, SH2D2A, SUN1, ERCC6L2, TUT7, BLTP2, GRWD1, UBAP1, ARHGAP9, RCAN1, TRUB1, SHISA5, H2AZ1, E2F4, SRRM1, RBM28, PSMD8, CASP10, PSME3IP1, MZT2B, KLRC2, GPR65, FDX1, MGST1, ARFGAP2, HSPA1A, KAT6A, NAT10, OBI1, CDKN1A, CDC123, KDM5A, RBM19, DGKE, FBXO9, PTBP1, CSF1, ERP44, MIEF1, ZFAND5, PDE12, NBAS, DDX21, HNRNPH3, COX6A1, UBA3, TBPL1, LASP1, TTC17, THOC1, REXO2, SCARB2, PTPA, CSK, ARHGEF3, LPIN2, GNG2, SRSF5, FASTKD1, PPIL4, ESD, BIRC3, GGNBP2, NRBF2, EEF1E1, LIMK1, HNRNPU, ANXA11, TRPV2, COMMD5, FUBP1, ZBTB38, TSPAN14, API5, UBR4, HEBP2, POLR2D, SOS1, UBA1, MBD5, FOXN3, GIMAP6, CLIP1, VBP1, SLC2A3, DARS1, GRPEL1, ABCF3, SIPA1L1, CHD3, ETFA, PPP4R3A, TRRAP, PTPN4, PHF8, AHSA1, GNLY, C18orf54, SMIM3, RPL14, HTATIP2, CHP1, PACS1, HECTD3, MACF1, SP4, TUBA4A, COL1A2, PRKD2, GPR174, CMAS, MIDEAS, PRDM1, EPS15, SUDS3, HLA-DPA1, NCALD, METAP1, SERINC1, TRMT112, COTL1, HMGN1, PDE4B, ITPR2, SLC38A2, PMVK, CCL3L1, ZNF207, TNIK, UBQLN2, SRSF4, FXR1, RIPOR2, AP1G1, CTDSPL2, STAG2, PHF20L1, TIMP1, SLC25A46, OXSR1, MYCBP, FERMT3, CTSG, DHX9, PSMB8, SNX5, MRPS11, SP110, USO1, STRN3, BBX, IFIT3, PSME4, LBH, RPL7L1, PBRM1, RELCH, PDIA6, TUT4, ENO1, GLUL, NFKBIZ, SAP18, PRRC2C, RPLP2, ARHGDIB, ELOF1, LMNB1, MT-CO1, SELENOK, USP25, PPP6R3, DIAPH1, SMAP1, SRPRA, PRMT2, PSMD14, RAP1A, PSMB1, CSNK1A1, MAP3K5, KPNA6, RFC1, ZNHIT6, SLC3A2, APOL6, SEL1L3, PTPRC, HSPA1B, DDX3X, MTHFD2, SASH3, C3, SPCS1, PMAIP1, ARAF, GRN, SOCS1, FAU, PDCL, GIGYF2, CCT5, ARPP19, PLEKHB2, CDK6, SMARCA2, CD3G, TMX1, PAXBP1, ARHGAP1, ACAT1, PPP2R2A, TMED9, MPHOSPH9, HAVCR2, NCOA3, STAT3, MOV10, NIPAL3, KPNA4, PLEK, SAMD3, MRPS25, COX17, OSM, POP5, UBALD2, IFT25, CCNK, ZCCHC2, ACAT2, PLRG1, EIF1AX, DEDD, FHIP2A, PRR14L, ATP5F1B, ZMYM5, DOCK8, KLRF1, DDHD1, NPTN, RBCK1, THOC2, NAA35, EPB41, MRPL34, TAF13, TMEM131L, HLA-DRA, TNFRSF9, CTSS, DBF4, PPT1, MSL3, TNFRSF1B, UBE2K, ADA, PPM1G, PSMA4, RBBP4, MYL9, IFNG, LATS2, WBP11, TM9SF2, NUMB, TRIM44, ARID4B, LARP4, ANKRD28, VPS36, INTS6, ATR, FAAP20, LSM3, TJP1, PCID2, TGFBR2, CIAO2A, PSME3, WBP1L, CD84, EIF3I, ANKRD39, DDX60L, HEATR5A, SMIM10L1, ATP5MG, TIMM13, H2AC6, TMEM50A, BCL2L1, LATS1, ZNF317, GTF2E1, RPSA, GSR, TBC1D7, RSF1, MED4, TSC22D2, LRRC37B, MIMS2, RPS3A, APOBEC3G, SPPL2A, HELB, CALR, UBR1, ADAM8, ZRANB2, RBM12, GPR82, LLPH, ZNG1E, ITPR1, TNFAIP8, ELF1, BCL2A1, SCNM1, ANP32A, PANK2, BOD1L1, DCP2, FURIN, ATAD5, TENT2, ZRSR2, PSMD1, BAZ2B, JPT1, KCTD9, STK38, SUGT1, AP1M1, WBP4, EXOSC10, CCDC141, FLNA, ZBED11, STK17B, DDX17, OGA, PBDC1, MAP3K8, WAC, LRPPRC, DAB2, CDC42, PFN1, PURA, SLC38A1, ATE1, CHFR, UBXN4, PPP4R3B, IRAK4, MECP2, MAFB, TCF4, NOTCH1, RPS27, NSMCE1, MED1, EIF3K, LPAR3, ZMYM4, AP2B1, COMMD2, SNU13, PARP12, MKI67, SCAF11, CNOT11, GSTK1, PRNP, SAV1, IL6ST, HMGXB3, RNF149, HIPK2, ICAM3, PCNP, GTF2E2, TASOR, CAPN2, ANAPC5, TBX21, MAD2L2, PRKDC, GUF1, UNC45A, ECPAS, DECR1, SSBP1, APMAP, EPSTI1, MAPRE1, CAMSAP2, G2E3, LGALS9, CS, MZT2A, BANF1, ARAP2, IRF7, ARL1, NLRP1, OXCT1, RHOF, CTNND1, RSPRY1, CFLAR, SPRR1B, CCND3, FAM107B, ARMC8, CUTA, ERGIC1, SEM1, SF3A3, HSPA8, TRIM27, MIER1, CANX, PSD4, LRRC41, MLLT6, EIF2S1, KDM2B, CD81, ZBTB43, NDUFA8, UGP2, GPX4, RPAP2, CLIC1, FLOT1, FRYL, RNF114, UQCRFS1, RPS6KA5, ADH5, RPL29, EGR1, TBCA, CEP85L, CD151, ATP2A3, DRAXIN, MADD, BATF, ATP2C1, ARCN1, ZC3H15, BRWD1, ICAM1, SLC39A10, PLEC, SPP1, HDLBP, CYFIP2, EML4, FBXO11, PPDPF, TRAF5, CCT7, NKG7, MORF4L1, TATDN3, DDX5, ATXN3, YBX1, VTA1, NPC2, HEG1, ANKIB1, LSM8, UVRAG, IL18RAP, SHPRH, DEDD2, RPS7, ADIRF, COX6B1, MAP4K4, INPP5D, ISCU, NACA, ZCCHC8, PRKAA1, DOCK5, FAF1, CCDC82, HSP90AA1, TKT, TIA1, MOB4, ENTPD1, RPL35, CYBA, AUP1, DTNBP1, RPS6KB1, PRELID1, INPP4B, CD3D, FGFR1OP2, SF1, SMAD3, NCAM1, NKTR, GFPT1, ARID1A, N4BP1, UBE2L3, JAG2, CIRBP, DNAJC7, ARPC2, RIOK1, RPN2, LRRC57, RDX, BICD2, IFITM2, NNT, CACYBP, ATP6V0E1, ZC3H7A, PPA1, CYRIB, CHD9, AKAP5, EIF3B, TRMT10C, MSMO1, RPL26, COX20, ROMO1, EIF4EBP2, EGR2, PSIP1, RBMX, RAB1A, MRPS15, S100A8, POLR2A, BTN3A3, PPP4R2, PRKCH, PRPF38B, MOCS2, UBTF, XPNPEP1, PARP14, RPF1, UPF2, NHP2, MGST3, ASB1, RPL21, OLA1, SCYL2, TMCO1, NEU1, CTSA, RSAD2, DDT, RAC2, AKIRIN1, CD93, IFITM1, ANKRD49, DENND1B, ZNF518A, ATP5PB, HDAC1, CD55, CD69, ITK, CCL4L2, TRIR, CCDC88C, ERGIC2, URI1, CENPT, NDUFC1, KAT7, RTF2, KDSR, IL32, NOP53, KARS1, DDX27, CCDC174, DGKD, SNX3, PCBP1, COPZ1, TIMM10B, SNX10, NDEL1, TM9SF3, UBE3D, SRGN, SHFL, GNG5, SNRNP35, TFRC, THRAP3, RNF213, ZNF100, SNRPN, POLR3D, SKIL, RPL41, FKBP2, TBC1D20, RPS6, GNPTAB, ATG3, RPS26, TUBB4B, RAN, ATP2B4, IMP4, KLHL23, RASGEF1A, PSMD10, COPS6, ZNF101, TMEM170A, MYCBP2, ILK, VPS54, BLM, GLCCI1, PCMT1, TCF12, PPCS, SNX14, TMSB4X, FAN1, ANP32E, PCTP, DDX42, KANSL1, NDUFS8, RACK1, POMP, TNRC6B, MT2A, PTBP3, USP34, WIPF1, MTO1, NOTCH2, DRAP1, ZNF611, HYCC2, ARGLU1, ARPC3, SMARCAD1, PRPF40A, ANP32B, TBP, NRBP1, HSP90B1, PHYKPL, APOLD1, IFI27, LAP3, PCF11, CRTAM, MARK3, POLE3, TAGLN, NAP1L1, DUS2, TSR1, TMEM126B, CCND1, RPL7A, TMEM183A, CDK13, AZI2, LTAP1, RSRP1, NDUFB8, ZFY, KRT5, N4BP2, TRIB2, ARL6IP5, RAC1, APOO, ILF2, COX7B, UQCRC2, RBL1, NDUFA12, KRT6C, USP9X, CLASP1, MYADM, IQGAP2, SPOCK2, SREK1, CCNDBP1, TAF7, IFI16, SPTAN1, HUWE1, MPRIP, CD46, MCRIP1, AFTPH, RFX7, GCH1, SYPL1, C12orf57, LTB, BLOC1S6, SORT1, PET100, TOP2B, CMPK2, RPL10, CCT6A, CD164, LGALS3BP, ANKRD36C, SRRM2, NDUFS5, TLK1, PACSIN2, ATP8B4, CST7, PDCD5, EIF4G2, COL3A1, TMPO, NSD2, TAPT1, DOCK11, SMU1, NRIP1, STAT2, HVCN1, AMMECR1, DERL2, XPO7, NCBP2, RAB10, SEC61B, CD47, ITGB3BP, COL4A1, TFPT, HMGB2, HMGB1, MRPS6, SYNCRIP, GLO1, CD59, PSMB6, ANO6, GRB2, CISH, STK24, MESD, AKAP9, SGK1, HNRNPA2B1, MT-ATP6, SLF2, MEX3C, ERI1, OTUB1, ZDHHC17, SF3B6, WDR83OS, SEC11C, STARD7, NIPSNAP2, TSPYL2, GID8, CCT3, SNTB1, PYHIN1, AGGF1, PSMD4, MICOS13, TBL1XR1, ZNRD2, PPP3CB, FBXO7, PSMA5, RECK, COX4I1, ABHD17A, CLTC, ANAPC16, DEK, ANKRD44, MCL1, RDH11, JUP, NELL2, TTC39B, SHOC2, FCGRT, CAPZB, SCLT1, XAB2, NDUFB3, GTPBP1, AP1G2, MRPS18B, IRF1, ZNF331, NUCKS1, PFDN1, RWDD1, NDUFB10, HIPK1, DNMT3A, TAP2, FYRD1, PRF1, TRIP11, C5orf15, UQCR11, RBBP7, RPL4, WDR1, UQCRB, CEP43, DNAJB1, HNRNPUL1, NDUFB6, CYLD, KDM5B, POLR1D, PYURF, SERPINB1, FNBP1, EXOC1, LAMP2, AREG, DHX8, CNOT2, PMPCB, RABGGTB, HBS1L, RRM2B, BAG6, MED23, RGS16, CCSER2, EXOSC1, LCOR, FRG1, UBR5, FAM43A, SMC1A, MIER3, PDCD6, SSR4, ID2, ATXN10, SENP6, REX1BD, CLEC2D, SEC14L1, MAN1A1, GMFB, CAPZA2, GPATCH2L, ATM, BUB1, APOBEC3C, MAT2B, RTF1, NUP155, SYNE1, R3HCC1L, TIMM8B, ZNF644, BRD10, ATP5MK, LIMA1, CLK1, KLHL27, MRPL36, GIT2, CAST, SACM1L, ISG20, ECE1, COA6, SEC16A, JUNB, MX2, NCOA4, CD7, RNF111, INTS11, PRPF6, TYMP, MAP7D3, VANGL1, EIF1, EXOC6, TRIM33, BRCA2, TMSB10, MT-ND4, MFNG, TMEM181, PRKAB1, ARID1B, LY6E, SELL, ADCY7, MYD88, NDUFB5, SUCLG1, XRCC1, NBR1, CEBPG, RPL13, GPR171, CXCR4, RGS5, TRANK1, ACIN1, CTSW, NOC3L, NSD3, PAIP2, ACAP1, ZNF211, CAMK4, RTL8C, CD48, AHR, PDHA1, ITGAE, SF3B1, CNP, MYO9B, STX7, CSNK2A1, RALGAPA1, HDAC7, LAMTOR4, SCAPER, RIF1, CLU, MAIP1, MRRF, SMG1, SURF2, NFKBIA, SRP54, APOD, EFHD2, MT-ND4L, HLA-F, FAM89B, FOXN2, COPS9, UQCRQ, NMI, SNX6, TUBB, NUSAP1, SRSF7, TERF1, NDUFA7, ADAT1, STX8, ASAP1, LUC7L3, SERF2, CHCHD7, ALOX5, NDUFA1, ARPC1B, TAF1D, BCLAF1, FOXP1, PIGT, CD6, AKT2, METTL9, SSU72, ATP8A1, RBM39, NDUFA11, ICOS, IFI27L2, USP1, TRA2A, PRXL2B, PNPLA8, NOL10, YTHDC1, MYNN, DCAF12, SYT11, ATP5F1A, CASP8AP2, CWC15, SLTM, CTNNA1, GBP1, UBASH3B, BRD8, ATP5IF1, WSB1, IL4R, RHOG, BARD1, PRMT1, CDIPT, RPL22L1, IKZF1, ZCRB1, TBC1D9B, CCL5, A2M, DNM2, ZFC3H1, ARL5A, SEL1L, HERPUD1, BNIP2, CFAP97, TXNDC9, YPEL5, BUD13
Column: 13073_2024_1320_MOESM7_ESM.xlsx-P20112001_IPR_T_BvsPCR_T_B_diff-gene_id

Paper: PMC10985969 (part 9 of 12)
